Paper: PMC4016480
Gene lists read by software from the paper's tables and supplementary files (Rummagene). Names were converted to human gene symbols, whatever the organism studied; row order is not kept.

Column: 1750-1172-9-11-S4.docx-0-DNAH11
Caption: was performed to detect mutations in DNAH11 and 29 other candidate genes (Additional file **4**)  Additional file 4List of candidate genes that were used for exome sequening analysis  Click here for file
Genes (27): AK7 CCDC39 CCDC40 DAW1 DNAAF1 DNAAF11 DNAAF19 DNAAF2 DNAAF3 DNAAF4 DNAAF5 DNAH5 DNAH7 DNAI1 DNAI2 DNAI3 DNAL1 HYDIN IFT88 NME8 ODAD1 ODAD2 OFD1 RPGR RSPH4A RSPH9 SPEF2
